Gene lists read by software from the paper's tables and supplementary files (Rummagene). Names were converted to human gene symbols, whatever the organism studied; row order is not kept.

Genes (10): FASN, PLK1, TYMP, SLC25A10, E2F2, COL7A1, MAPK8IP2, KLHDC1, AGRN, JAM3
Column: 12894_2023_Article_1194.nxml--Gene
Caption: We downloaded transcriptome data of 43**2**  Differential gene data from 3 datasetslog2FCJAM3KLHDC1AGRNFASNPLK1TYMPCOL7A1SLC25A10MAPK8IP2E2F2

Paper: PMC9976429
